Source: Rummagene, which extracts columns of genes from supplementary tables. Genes are given as human symbols even where the study used another organism, and not in the table's order.

Genes (7): GCDH, VAV1, C3, STAT3, USH2A, FLG, F12
Column: 10875_2025_1867_MOESM1_ESM.xlsx-S_Table1-Unnamed_0

Genes (50): IFIT1, RELB, IDO1, NLRP3, IFIT3, OAS1, IFIH1, IL18, IL1A, ISG15, OAZ1, CASP8, NFKB1, IFNG, JAK2, IL6, RELA, CXCL10, TUBB, IL1B, CASP5, STAT1, STAT5B, CXCL9, IFI6, IFNA1, USP18, IFI27, IFI44L, HPRT1, JAK3, STAT3, IFIT2, GAPDH, IFI44, NFKBIA, SIGLEC1, NFKB2, STAT2, RSAD2, EEF1G, CASP1, STAT6, NLRP12, IFNB1, JAK1, IFNA2, REL, MX1, STAT4
Column: 10875_2025_1867_MOESM1_ESM.xlsx-S_Table2-Probe_Name

Genes (20): MAP3K7CL, PPBP, LTBP1, PF4V1, GNG11, DSC2, KIR2DS4, PF4, MAFB, TRIM39-RPP21, MAP3K6, TSPAN2, CXCL9, VCAM1, APOL4, ADRB1, MICU3, ACOD1, MYL9, GP6
Column: 10875_2025_1867_MOESM1_ESM.xlsx-S_Table4-Symbol

Genes (607): SNED1, NCKAP1, PLXNA2, FEZ1, RTP5, MTSS2, CTDSPL, TSPAN2, FBLN2, NPIPB13, MXRA8, ABHD17C, H2AC6, SOWAHC, CXCL2, TMEM158, CHST13, GIPC3, NRP1, CIMAP1B, LTK, PYGM, GRB10, GZMM, FCER2, ERAP2, ADAMTSL2, ITGAD, COL5A3, PKIA, AGPAT5, RASIP1, MYBL1, SYNM, ETS2, ARMCX4, PIANP, IFNG, GSTT1, CFH, EPGN, APOE, AXL, RBM20, PHLDA1, TAF1B, RGS18, F2R, SERPINE1, CLEC4F, SSH2, ITGB5, RAI2, RASA4, PPP2R2B, PRLR, SLC25A29, MYL5, CHURC1-FNTB, NEFH, ZWINT, PTX3, TCAP, CCR4, ENKUR, LRRC37A, RHOBTB3, ZNF257, RGS1, SLC4A10, SPOCD1, ABCB4, PLGLB1, FAM156A, CCL22, EDNRB, MYL9, NKG7, RCAN2, TNFRSF4, CAMK4, FOXJ1, ZDHHC11B, NACAD, LDLRAD4, CLEC6A, RGPD3, ADRB2, CAVIN2, LGR6, ZNF365, ROBO1, PNMA2, OSBPL7, ACRBP, PTGDS, CYP4F22, GALM, ZNF711, CCL20, WHRN, PLPP2, LY6K, TSHZ2, AIM2, REELD1, SH3YL1, SERF1B, DBNDD1, RPL17-C18orf32, SACK1H, ZFYVE28, ZNF117, KCNJ2, GPRASP1, ENC1, TUBB1, GPNMB, SELP, EPHX2, ARRDC4, CUBN, ZNF100, SLC4A1, HCAR3, ACHE, LZTS3, IL1B, NBEA, CLDN5, GRAMD1B, TGM1, OSBP2, VCAM1, HLA-DRB4, NTNG2, MFAP3L, NEDD4L, H2BC21, VSTM1, GNG11, BEND4, BOK, GZMK, FAM209A, GTF2H2C, COLQ, TNFSF9, RPS26, GP9, SH3PXD2B, USP46, APOBEC3G, GINS4, PTCRA, FILIP1L, SYT11, PRSS23, PDZD4, RNF144B, IL5RA, PASK, LAPTM4B, CDC7, DBH, NTSR1, ESAM, PLGLB2, DYSF, IL15RA, KRT5, NRP2, JAKMIP1, MEGF6, TMEM40, EDARADD, KIAA1671, S1PR5, KLRB1, IKZF4, FOXD2, SLC44A5, GNGT2, LAMP5, TTC28, ANKRD26, CPT1B, ZMYM2, FOXQ1, CAMKK1, DUSP18, GCOM1, CDKL2, NXPH4, CLU, SDC3, DENND5B, GTF2H5, CCZ1, CDCP1, CYP2D6, FASLG, KALRN, KRT17, CA2, CTSW, SIK1, LGR4, OAS3, IRF1, LYPD2, MYLK, MMP14, WARS1, FAM174B, TMEM63C, IQCJ-SCHIP1, ARK2C, ZNG1F, DTHD1, COQ5, MS4A14, KIF5C, TNFAIP8L2-SCNM1, FADS2, CACNA1H, BEND2, IFITM3, APOBEC3C, APOBEC3B, CENPF, CMTM5, NRGN, CD200, ZNF839, RAB7B, ASCL2, RGMB, GSTM1, SPARC, CCL3, CCR9, TREML1, ZNF345, ZNF554, KLRC2, HSPG2, TPM1, TKTL1, NTN4, LAYN, LY6G6F, KIR2DS2, PODXL, MRC2, MXRA7, XCL1, RAD54B, GPR157, LPAR3, CSPG4, ACTA2, CXCL5, GZMA, TUBGCP5, FZD6, NIBAN1, IER5L, CEP19, RRM2, ITGA2B, CRTAM, SERF1A, PDE5A, ZC3H12B, G0S2, SERPING1, PARD6G, E2F5, RASAL1, AEBP1, RNASE1, GP1BB, ALDH5A1, FAM53B, NEO1, TGM2, KLRC3, CAMK2N1, NKPD1, CXCR6, SIGLEC14, ZBED3, TRH, ACCS, ADAM12, WNT1, AFF3, B4GALNT4, RORC, SIRPB1, CST7, USP53, HLA-DRB5, KLHL14, H1-0, CCR2, BTLA, CHI3L2, RTN4RL1, LTBP1, CCL7, ACOD1, CFD, MLLT3, CXCL11, TBX21, SEC31B, PFKFB2, GNLY, KANK1, FSBP, NEXN, STEAP3, AQP10, CTTN, RETN, SNX16, PODN, HLA-DQA2, PRKAR1B, DEFA3, BATF2, CCDC180, TMCC3, KIR2DS4, ABCC3, PATL2, IQSEC3, NT5M, DNAJC25-GNG10, AGAP1, PRKAR2B, SEC14L5, ZNF154, SARDH, SNCA, PLLP, PERP, LAMC3, CYP4V2, TRIM58, GIMAP1-GIMAP5, RIC3, ZEB1, MICU3, SYNGR3, CBARP, RBPMS2, SLC7A11, RGS9, MDGA1, GNAO1, L1TD1, MAP3K7CL, ITGB3, IGFBP3, SPRY2, NOTCH3, EPHB3, PAX5, LOC102724594, C3, GSTM3, ZNF155, TVP23C-CDRT4, PRRT1, TARP, LGALS2, CD180, PEAR1, TRIM39-RPP21, PTMS, FPR3, PLEKHG1, GP1BA, GLIS3, AHRR, CBX2, HOXC4, ATL1, TBC1D31, C1QTNF6, NRG1, GFI1B, PHLDB2, TMEM204, C2CD4D, KIR2DL2, CLIC5, RASD1, LTBP2, IL32, ERVH48-1, PDE3B, SLC25A53, SH3BGRL2, UQCC3, CCZ1B, SLC22A17, EMC9, MC1R, GP6, H3C10, VIL1, TUBA8, APBA1, LOC110384692, SLC24A3, IL1A, TBC1D3G, MAFB, PVR, EPSTI1, FMN1, MYH10, TPPP, STON2, CADM1, NRCAM, FAXDC2, LRRN3, PF4V1, GAL3ST4, DSP, PDZK1IP1, C4A, DOCK4, EPM2A, REG4, GNAZ, CPAMD8, CDC42EP2, CCHCR1, KLRG1, AMER2, SLC35E4, COL18A1, NFIA, EFNA1, IFITM2, ITPRIPL1, TNFRSF9, ABTB3, RAB27B, ICAM1, MATK, HLA-DRB3, CXCL10, SERPINE2, KRT72, MAP3K6, FOXP3, APOL2, ARG2, LILRA3, UBE2QL1, FLT1, CSGALNACT1, YBEY, DSC2, CDCA7L, ZNF563, PCDHB9, ALOX12, MCOLN2, PIGV, SOX13, H2AC8, SOX8, CCDC163, P2RY12, FAM149A, KLHL29, OASL, LRP6, SLC38A3, SULT1A4, ZNF496, APBA2, HLA-C, GCNT4, CXCR3, CYB561, AP3S2, DMTN, TNFRSF18, NET1, PADI2, KIF26A, MILR1, STAC2, SACK1F, CD160, GFPT2, USP44, MMP28, GZMH, LRRN1, AKAP19, TRPM4, CACHD1, MMP2, VNN1, GRAP, ABLIM3, ZNF302, SERPINA1, NOG, ZNF683, FAM153A, SLC22A23, H2BC9, MARCO, ARPIN-AP3S2, SPC25, CMSS1, TBX3, CDC42EP1, PF4, ASF1B, LOXL2, ZNF175, ICAM4, DIXDC1, MS4A1, F13A1, CXCL9, ELOVL7, NBPF26, HCAR2, MMP9, TRPV4, MYO6, RGS6, MYZAP, ARMC9, CCL8, FRMPD3, MRTFB, EFHD1, SOHLH2, CD79A, CYGB, CDH1, ADRB1, TTC16, CCL5, SLC4A4, RAI14, RETREG1, APOL4, HP, ZNF681, TCN2, ZNF704, NUAK1, PIGU, DACT1, ARHGEF10, GFI1, DND1, VIPR1, MPIG6B, PRTN3, CABP5, WDR25, PLAGL1, CACFD1, APOBEC3H, PPBP, CD19, ULBP2, ZC3H12C, HS3ST1, MASTL, MEIS1, FAM135A, NPIPB2, GOLGA8R, C5AR2, CORO7-PAM16, RGPD6, IL23A, EPPK1, TCF19, RGPD8, CLEC1B, SERPINB2, JUP, CXCL8, GRIK4, MAN1C1, ZNF181, LAG3, KRT80, ARHGAP6
Column: 10875_2025_1867_MOESM1_ESM.xlsx-S_Table5-Symbol

Paper: PMC11811237
